Paper: PMC11963915 (part 2 of 2)
Source: Rummagene, which extracts columns of genes from supplementary tables. Genes are given as human symbols even where the study used another organism, and not in the table's order.

Column: JAH3-13-e035008-s001.pdf-108-F7
Genes (45): FAM3B, FAS, FCAR, FCER2, FCGR2A, FCGR2B, FCGR3B, FCN2, FCRL1, FCRL2, FCRL3, FCRL5, FCRL6, FCRLB, FETUB, FGF2, FGF5, FKBP1B, FLRT2, FOLR3, FRZB, FUCA1, FUT8, GALNT10, GALNT3, GAS6, GBP4, GCNT1, GDF15, GFRA1, GFRA2, GFRA3, GGH, GGT5, GLRX, GNLY, GP6, GPC5, GPR37, GSTA1, GSTA3, GZMB, HAVCR1, HBQ1, HDGF

Column: JAH3-13-e035008-s001.pdf-109-HNMT
Genes (45): HPCAL1, HPGDS, HS3ST3B1, HSPB1, ICAM1, ICAM3, ICAM5, ICOSLG, IDUA, IFNGR2, IGFBP3, IGFBP7, IGFBPL1, IL10RB, IL12B, IL12RB1, IL15RA, IL16, IL17D, IL17RA, IL17RB, IL18, IL18R1, IL1RAP, IL2RA, IL32, IL33R, IL36R, IL4R, IL5RA, IL6R, IL7R, ISLR2, ITGB6, KAZALD1, KIR3DL1, KLB, KLK10, KLK12, KLK13, KLK14, KLK4, KLK8, KLRD1, KYNU

Column: JAH3-13-e035008-s001.pdf-110-LAIR1
Genes (45): LAIR2, LAYN, LBP, LEFTY2, LGALS3, LGALS8, LGALS9, LHPP, LILRA2, LILRB1, LILRB2, LILRB5, LRIG1, LRP11, LRPAP1, LRRC25, LRRN1, LTBP3, LY6D, LY75, LY9, LYPD3, LYPD8, MATN2, MATN3, MDGA1, MEGF10, MEGF9, MEP1B, MERTK, MFGE8, MGMT, MIA, MMP12, MPI, MSLN, MSMB, MSR1, MYOC, NAAA, NCAM1, NCAM2, NFASC, NID2, NPTX1

Column: JAH3-13-e035008-s001.pdf-111-NPTXR
Genes (44): NRCAM, NRP1, NT5E, NUCB2, NUDT2, OBP2B, ODAM, OGN, OSCAR, OSMR, OXT, PAEP, PAM, PBLD, PCSK9, PDCD1LG2, PDCD6, PDGFRA, PDGFRB, PEAR1, PIK3IP1, PILRA, PILRB, PLA2G2A, PLXDC1, PLXNB2, PM20D1, PODXL, PON2, PPCDC, PRELP, PROC, PROK1, PRTG, PRTN3, PSG1, PSMD9, PTGDS, PVALB, PVR, PXN, QDPR, QPCT, RARRES1

Column: JAH3-13-e035008-s001.pdf-112-REG1B
Genes (45): CRIPTO, RET, RNASET2, ROR1, S100P, SCARA5, SCARF1, SCARF2, SCG3, SCGB1A1, SELPLG, SERPINA11, SERPINA12, SERPINA9, SFTPA2, SFTPD, SHMT1, SIGLEC10, SIGLEC5, SIGLEC6, SIGLEC9, SIRPA, SIRPB1, SLAMF7, SMOC2, SMPD1, SMPDL3A, SNCG, SORCS2, SPARCL1, SPINK1, SPINK4, SPINK5, SPINK6, SSC5D, ST6GAL1, SUSD2, TACSTD2, TBC1D17, TCN2, TEK, TFPI, TGFBI, THBS2, THOP1

Column: JAH3-13-e035008-s001.pdf-113-TIMP3
Genes (45): AAMDC, ABO, ACE, ACHE, ACP1, ADAMTSL5, ADGRD1, AFAP1, AGT, AHSG, AIF1L, ANXA2, APCS, APOBR, APOC1, APOE, ARHGEF10, ARHGEF5, ASAH1, TIMP4, TLR3, TMPRSS5, TNFRSF10A, TNFRSF10B, TNFRSF11A, TNFRSF13C, TNFRSF6B, TNFSF12, TNFSF13, TPSAB1, TXNDC15, TYRO3, ULBP2, UMOD, VCAN, VEGFA, VMO1, VNN2, VSTM1, VSTM2L, VWC2, WFDC12, WFIKKN1, WFIKKN2, XCL1

Column: JAH3-13-e035008-s001.pdf-114-ASRGL1
Genes (45): ATXN3, B3GNT7, BCHE, BCL2, BPIFB2, BRSK2, BTD, C1QTNF9, C1R, C7, C8B, CD101, CD226, CD300A, CD36, CD80, CDA, CEACAM16, CELSR2, CFH, CFHR2, CFHR4, CFHR5, CHCHD6, CHLSN, CILP, CLEC12A, CLEC4M, CLGN, COCH, COL28A1, COL2A1, CPA4, CPB2, CR1, CRELD1, CRISP3, CRYGD, CRYM, CSF2RB, CST1, CTBS, CYTL1, DAPK2, DBH

Column: JAH3-13-e035008-s001.pdf-115-DHRS4L2
Genes (45): DRC8, ECHDC3, ECI2, ECM1, EFHD1, EGFLAM, EPPK1, F11, F12, F13B, FAM171B, FAM20A, FAM3D, FCAMR, FCN1, FGFBP2, FGFR4, FGL1, FN1, FNDC1, GASK1A, GC, GFRAL, GGACT, GHR, GIMAP7, GPIHBP1, GRIK2, GRP, GSN, GSTT2B, HBZ, HDDC2, HMCN2, HRG, HSBP1, HSD17B14, HSDL2, IFI30, IFNAR1, IGSF9, IL31RA, ITGA2, ITGBL1, ITIH4

Column: JAH3-13-e035008-s001.pdf-116-ITPA
Genes (45): C1orf56, C6orf58, KHK, KIAA0319, KLK7, KLKB1, KLRK1, LAMB1, LCN15, LECT2, LILRA6, LPA, LRG1, LRRC37A2, MAN2B2, MANSC4, MBL2, MELTF, MOCS2, MRI1, MST1, MTHFSD, MUC2, NAGPA, NAPRT, NMI, NPHS1, NPTX2, OLFM4, PCDH12, PCDHB15, PCSK7, PDIA5, PDZD2, PECR, PENK, PEPD, PER3, PGLYRP2, PGLYRP4, PI16, PINLYP, PLB1, PON1, PROCR

Column: JAH3-13-e035008-s001.pdf-117-PRR4
Genes (45): PRSS53, PSAPL1, PSCA, PTGR1, PTPRB, PTPRH, PYDC1, REG3G, RIDA, RNASE1, RNASE10, RNASE4, RNASE6, SAA4, SAT2, SBSN, SCN4B, SDK2, SELL, SERPINA4, SERPINE2, SERPINF1, SERPINI1, SGSH, SIGLEC8, SLURP1, SNX15, SOD3, SPAG1, SPINK2, SPINK8, STAB2, STX7, SUGP1, SUSD4, SUSD5, TCN1, TCTN3, TF, TGOLN2, THTPA, TMEM132A, TNN, TOR1AIP1, TP53I3

Column: JAH3-13-e035008-s001.pdf-118-TPK1
Genes (45): ACP5, ACP6, ACVRL1, ADA, ADAM15, ADAM22, ADAM23, ADAMTS13, ADAMTS8, ADGRB3, ALDH3A1, ALPP, AMN, ANG, ANGPTL1, ANGPTL4, ANGPTL7, ANPEP, AOC3, APOH, ARSA, ARSB, ART3, ASAH2, B4GALT1, BLMH, BPIFB1, BST1, BTC, BTN3A2, C1QA, CA4, CA5A, CA6, CAPG, TPSD1, TREH, TSPAN8, TTF2, UROD, VIT, VNN1, VSIG10, ZFYVE19, ZP3

Column: JAH3-13-e035008-s001.pdf-119-CCL13
Genes (45): CCL14, CCL15, CCL16, CCL17, CCL18, CCL23, CCL24, CCL25, CCL3, CCL8, CCN3, CCN4, CCS, CD109, CD14, CD160, CD164, CD177, CD200R1, CD207, CD209, CD244, CD274, CD276, CD300C, CD300E, CD300LF, CD302, CD33, CD38, CD4, CD40, CD55, CD6, CD70, CDH15, CDH6, CDHR5, CEACAM1, CEACAM21, CES1, CGREF1, CHGB, CHI3L1, CHIT1

Column: JAH3-13-e035008-s001.pdf-120-CHL1
Genes (45): CHRDL2, CLEC10A, CLEC5A, CLEC7A, CLMP, CLPS, CLSTN2, CLUL1, CNDP1, CNTN1, CNTN2, CNTN3, CNTN4, CNTN5, CNTNAP2, COLEC12, COMT, CPA2, CPPED1, CPVL, CPXM1, CRELD2, CRHBP, CRISP2, CRNN, CRTAM, CST3, CST5, CST7, CSTB, CTRB1, CTRC, CTSC, CTSD, CTSH, CTSS, CX3CL1, CXCL1, CXCL11, CXCL5, CXCL6, DKKL1, DLK1, DPEP1, RIGI

Column: JAH3-13-e035008-s001.pdf-121-DPEP2
Genes (45): DPP7, DSG3, EFNA1, ENPP5, ENPP7, ENTPD5, ERBB2, F7, FAM3B, FAS, FCAR, FCER2, FCGR2A, FCGR2B, FCGR3B, FCN2, FCRL1, FCRL2, FCRL3, FCRL5, FCRL6, FCRLB, FETUB, FGF2, FGF5, FKBP1B, FLRT2, FOLR3, FRZB, FUCA1, FUT8, GALNT10, GALNT3, GAS6, GBP4, GCNT1, GDF15, GFRA1, GFRA2, GFRA3, GGH, GGT5, GLRX, GNLY, GP6

Column: JAH3-13-e035008-s001.pdf-122-GPC5
Genes (45): GPR37, GSTA1, GSTA3, GZMB, HAVCR1, HBQ1, HDGF, HNMT, HPCAL1, HPGDS, HS3ST3B1, HSPB1, ICAM1, ICAM3, ICAM5, ICOSLG, IDUA, IFNGR2, IGFBP3, IGFBP7, IGFBPL1, IL10RB, IL12B, IL12RB1, IL15RA, IL16, IL17D, IL17RA, IL17RB, IL18, IL18R1, IL1RAP, IL2RA, IL32, IL33R, IL36R, IL4R, IL5RA, IL6R, IL7R, ISLR2, ITGB6, KAZALD1, KIR3DL1, KLB

Column: JAH3-13-e035008-s001.pdf-123-KLK10
Genes (45): KLK12, KLK13, KLK14, KLK4, KLK8, KLRD1, KYNU, LAIR1, LAIR2, LAYN, LBP, LEFTY2, LGALS3, LGALS8, LGALS9, LHPP, LILRA2, LILRB1, LILRB2, LILRB5, LRIG1, LRP11, LRPAP1, LRRC25, LRRN1, LTBP3, LY6D, LY75, LY9, LYPD3, LYPD8, MATN2, MATN3, MDGA1, MEGF10, MEGF9, MEP1B, MERTK, MFGE8, MGMT, MIA, MMP12, MPI, MSLN, MSMB

Column: JAH3-13-e035008-s001.pdf-124-MSR1
Genes (44): MYOC, NAAA, NCAM1, NCAM2, NFASC, NID2, NPTX1, NPTXR, NRCAM, NRP1, NT5E, NUCB2, NUDT2, OBP2B, ODAM, OGN, OSCAR, OSMR, OXT, PAEP, PAM, PBLD, PCSK9, PDCD1LG2, PDCD6, PDGFRA, PDGFRB, PEAR1, PIK3IP1, PILRA, PILRB, PLA2G2A, PLXDC1, PLXNB2, PM20D1, PODXL, PON2, PPCDC, PRELP, PROC, PROK1, PRTG, PRTN3, PSG1

Column: JAH3-13-e035008-s001.pdf-125-PSMD9
Genes (45): PTGDS, PVALB, PVR, PXN, QDPR, QPCT, RARRES1, REG1B, RET, RNASET2, ROR1, S100P, SCARA5, SCARF1, SCARF2, SCG3, SCGB1A1, SELPLG, SERPINA11, SERPINA12, SERPINA9, SFTPA2, SFTPD, SHMT1, SIGLEC10, SIGLEC5, SIGLEC6, SIGLEC9, SIRPA, SIRPB1, SLAMF7, SMOC2, SMPD1, SMPDL3A, SNCG, SORCS2, SPARCL1, SPINK1, SPINK4, SPINK5, SPINK6, SSC5D, ST6GAL1, SUSD2, TACSTD2

Column: JAH3-13-e035008-s001.pdf-126-TBC1D17
Genes (45): AAMDC, ABO, ACE, ACHE, ACP1, ADAMTSL5, ADGRD1, AFAP1, AGT, AHSG, AIF1L, CRIPTO, TCN2, TEK, TFPI, TGFBI, THBS2, THOP1, TIMP3, TIMP4, TLR3, TMPRSS5, TNFRSF10A, TNFRSF10B, TNFRSF11A, TNFRSF13C, TNFRSF6B, TNFSF12, TNFSF13, TPSAB1, TXNDC15, TYRO3, ULBP2, UMOD, VCAN, VEGFA, VMO1, VNN2, VSTM1, VSTM2L, VWC2, WFDC12, WFIKKN1, WFIKKN2, XCL1

Column: JAH3-13-e035008-s001.pdf-127-ANXA2
Genes (45): APCS, APOBR, APOC1, APOE, ARHGEF10, ARHGEF5, ASAH1, ASRGL1, ATXN3, B3GNT7, BCHE, BCL2, BPIFB2, BRSK2, BTD, C1QTNF9, C1R, C7, C8B, CD101, CD226, CD300A, CD36, CD80, CDA, CEACAM16, CELSR2, CFH, CFHR2, CFHR4, CFHR5, CHCHD6, CHLSN, CILP, CLEC12A, CLEC4M, CLGN, COCH, COL28A1, COL2A1, CPA4, CPB2, CR1, CRELD1, CRISP3

Column: JAH3-13-e035008-s001.pdf-128-CRYGD
Genes (45): CRYM, CSF2RB, CST1, CTBS, CYTL1, DAPK2, DBH, DHRS4L2, DRC8, ECHDC3, ECI2, ECM1, EFHD1, EGFLAM, EPPK1, F11, F12, F13B, FAM171B, FAM20A, FAM3D, FCAMR, FCN1, FGFBP2, FGFR4, FGL1, FN1, FNDC1, GASK1A, GC, GFRAL, GGACT, GHR, GIMAP7, GPIHBP1, GRIK2, GRP, GSN, GSTT2B, HBZ, HDDC2, HMCN2, HRG, HSBP1, HSD17B14

Column: JAH3-13-e035008-s001.pdf-129-HSDL2
Genes (45): C1orf56, C6orf58, IFI30, IFNAR1, IGSF9, IL31RA, ITGA2, ITGBL1, ITIH4, ITPA, KHK, KIAA0319, KLK7, KLKB1, KLRK1, LAMB1, LCN15, LECT2, LILRA6, LPA, LRG1, LRRC37A2, MAN2B2, MANSC4, MBL2, MELTF, MOCS2, MRI1, MST1, MTHFSD, MUC2, NAGPA, NAPRT, NMI, NPHS1, NPTX2, OLFM4, PCDH12, PCDHB15, PCSK7, PDIA5, PDZD2, PECR, PENK, PEPD

Column: JAH3-13-e035008-s001.pdf-130-PER3
Genes (45): PGLYRP2, PGLYRP4, PI16, PINLYP, PLB1, PON1, PROCR, PRR4, PRSS53, PSAPL1, PSCA, PTGR1, PTPRB, PTPRH, PYDC1, REG3G, RIDA, RNASE1, RNASE10, RNASE4, RNASE6, SAA4, SAT2, SBSN, SCN4B, SDK2, SELL, SERPINA4, SERPINE2, SERPINF1, SERPINI1, SGSH, SIGLEC8, SLURP1, SNX15, SOD3, SPAG1, SPINK2, SPINK8, STAB2, STX7, SUGP1, SUSD4, SUSD5, TCN1

Column: JAH3-13-e035008-s001.pdf-131-TCTN3
Genes (45): ACP5, ACP6, ACVRL1, ADA, ADAM15, ADAM22, ADAM23, ADAM8, ADAMTS13, ADAMTS8, ADGRB3, ALDH3A1, ALPP, AMN, AMY2A, AMY2B, ANG, ANGPTL1, ANGPTL3, ANGPTL4, ANGPTL7, ANPEP, AOC3, APOH, ARSA, ARSB, ART3, TF, TGOLN2, THTPA, TMEM132A, TNN, TOR1AIP1, TP53I3, TPK1, TPSD1, TREH, TSPAN8, TTF2, UROD, VIT, VNN1, VSIG10, ZFYVE19, ZP3

Column: JAH3-13-e035008-s001.pdf-132-ASAH2
Genes (45): B4GALT1, BLMH, BPIFB1, BST1, BTC, BTN3A2, C1QA, CA12, CA13, CA4, CA5A, CA6, CAPG, CCL13, CCL14, CCL15, CCL16, CCL17, CCL18, CCL23, CCL24, CCL25, CCL3, CCL5, CCL8, CCN3, CCN4, CCS, CD109, CD14, CD160, CD164, CD177, CD200R1, CD207, CD209, CD244, CD274, CD276, CD300C, CD300E, CD300LF, CD302, CD33, CD38

Column: JAH3-13-e035008-s001.pdf-133-CD4
Genes (45): CD40, CD48, CD55, CD6, CD70, CDH15, CDH6, CDHR5, CEACAM1, CEACAM21, CES1, CGREF1, CHGB, CHI3L1, CHIT1, CHL1, CHRDL2, CLEC10A, CLEC5A, CLEC7A, CLMP, CLPS, CLSTN2, CLUL1, CNDP1, CNTN1, CNTN2, CNTN3, CNTN4, CNTN5, CNTNAP2, COLEC12, COMT, CPA2, CPPED1, CPVL, CPXM1, CREG1, CRELD2, CRHBP, CRISP2, CRNN, CRTAM, CST3, CST5

Column: JAH3-13-e035008-s001.pdf-134-CST7
Genes (45): CSTB, CTRB1, CTRC, CTSB, CTSC, CTSD, CTSH, CTSS, CX3CL1, CXCL1, CXCL11, CXCL5, CXCL6, DKK3, DKKL1, DLK1, DPEP1, DPEP2, DPP7, DPT, DSG3, EDAR, EFNA1, ENPP5, ENPP7, ENTPD5, ERBB2, F7, FAM3B, FAS, FCAR, FCER2, FCGR2A, FCGR2B, FCGR3B, FCN2, FCRL1, FCRL2, FCRL3, FCRL5, FCRL6, FCRLB, FETUB, FGF2, RIGI

Column: JAH3-13-e035008-s001.pdf-135-FGF5
Genes (45): FKBP1B, FLRT2, FOLR3, FRZB, FUCA1, FUT8, GALNT10, GALNT3, GAS6, GBP4, GCNT1, GDF15, GFRA1, GFRA2, GFRA3, GGH, GGT5, GLRX, GNLY, GP6, GPC5, GPR37, GSTA1, GSTA3, GZMB, HAVCR1, HBQ1, HDGF, HNMT, HPCAL1, HPGDS, HS3ST3B1, HSPB1, ICAM1, ICAM3, ICAM5, ICOSLG, IDI2, IDUA, IFNGR2, IGF2R, IGFBP3, IGFBP7, IGFBPL1, IL10RB

Column: JAH3-13-e035008-s001.pdf-136-IL12B
Genes (45): IL12RB1, IL15RA, IL16, IL17D, IL17RA, IL17RB, IL18, IL18R1, IL19, IL1R1, IL1R2, IL1RAP, IL1RN, IL2RA, IL32, IL33R, IL34, IL36R, IL4R, IL5RA, IL6R, IL7R, ISLR2, ITGB6, KAZALD1, KIR3DL1, KLB, KLK10, KLK12, KLK13, KLK14, KLK4, KLK8, KLRD1, KYNU, LAIR1, LAIR2, LAYN, LBP, LEFTY2, LGALS3, LGALS8, LGALS9, LHPP, LILRA2

Column: JAH3-13-e035008-s001.pdf-137-LILRB1
Genes (44): LILRB2, LILRB5, LRIG1, LRP11, LRPAP1, LRRC25, LRRN1, LTBP3, LY6D, LY75, LY9, LYPD3, LYPD8, MATN2, MATN3, MDGA1, MEGF10, MEGF9, MEP1B, MERTK, MFGE8, MGMT, MIA, MMP1, MMP12, MMP3, MPI, MSLN, MSMB, MSR1, MYOC, NAAA, NCAM1, NCAM2, NFASC, NID2, NINJ1, NPTX1, NPTXR, NRCAM, NRP1, NT5E, NUCB2, NUDT2

Column: JAH3-13-e035008-s001.pdf-138-OBP2B
Genes (45): ODAM, OGN, OSCAR, OSMR, OXT, PAEP, PAM, PBLD, PCSK9, PDCD1LG2, PDCD6, PDGFRA, PDGFRB, PEAR1, PIK3IP1, PILRA, PILRB, PLA2G15, PLA2G2A, PLTP, PLXDC1, PLXNB2, PM20D1, PODXL, PON2, PPCDC, PRELP, PROC, PROK1, PRTG, PRTN3, PSG1, PSMD9, PTGDS, PVALB, PVR, PXN, QDPR, QPCT, RARRES1, REG1B, RET, RGMA, RNASE3, RNASET2

Column: JAH3-13-e035008-s001.pdf-139-ROR1
Genes (45): CRIPTO, RTN4R, S100P, SCARA5, SCARF1, SCARF2, SCG3, SCGB1A1, SELPLG, SERPINA11, SERPINA12, SERPINA9, SFTPA2, SFTPD, SHMT1, SIGLEC10, SIGLEC5, SIGLEC6, SIGLEC7, SIGLEC9, SIRPA, SIRPB1, SLAMF7, SMOC2, SMPD1, SMPDL3A, SNCG, SORCS2, SPARCL1, SPINK1, SPINK4, SPINK5, SPINK6, SPON1, SSC5D, ST6GAL1, SUSD2, TACSTD2, TBC1D17, TCN2, TEK, TFPI, TFRC, TGFBI, THBS2

Column: JAH3-13-e035008-s001.pdf-140-THOP1
Genes (45): AAMDC, ABO, ACE, ACHE, ACP1, ADAMTSL5, ADGRD1, AFAP1, AGT, AHSG, AIF1L, ANXA2, APCS, APOBR, APOC1, APOE, TIMP3, TIMP4, TLR3, TMPRSS5, TNC, TNFRSF10A, TNFRSF10B, TNFRSF11A, TNFRSF13C, TNFRSF6B, TNFSF12, TNFSF13, TPSAB1, TRIM5, TXNDC15, TYRO3, ULBP2, UMOD, VCAN, VEGFA, VMO1, VNN2, VSTM1, VSTM2L, VWC2, WFDC12, WFIKKN1, WFIKKN2, XCL1

Column: JAH3-13-e035008-s001.pdf-141-ARHGEF10
Genes (45): ARHGEF5, ASAH1, ASGR2, ASRGL1, ATXN3, B3GNT7, BCHE, BCL2, BPIFB2, BRSK2, BTD, C1QTNF9, C7, C8B, CD101, CD226, CD300A, CD36, CD80, CDA, CEACAM16, CELSR2, CFH, CFHR2, CFHR4, CFHR5, CHCHD6, CHLSN, CILP, CLEC12A, CLEC4M, CLGN, COCH, COL28A1, COL2A1, CPA4, CPB2, CR1, CRELD1, CRISP3, CRYGD, CRYM, CSF2RB, CST1, CTBS

Column: JAH3-13-e035008-s001.pdf-142-CYB5R2
Genes (45): CYTL1, DAPK2, DBH, DHRS4L2, DRC8, ECHDC3, ECI2, ECM1, EFHD1, EGFLAM, ENPP6, EPPK1, EXTL1, F11, F12, F13B, FAM171B, FAM20A, FAM3D, FCAMR, FCN1, FGFBP2, FGFR4, FGL1, FN1, FNDC1, GASK1A, GC, GFRAL, GGACT, GHR, GIMAP7, GIPC3, GM2A, GPHA2, GPIHBP1, GRIK2, GRP, GSN, GSTT2B, HBZ, HDDC2, HGFAC, HMCN2, HRG

Column: JAH3-13-e035008-s001.pdf-143-HSBP1
Genes (45): C1orf56, C6orf58, HSD17B14, HSDL2, IFI30, IFNAR1, IGSF9, IL31RA, ITGA2, ITGBL1, ITIH4, ITPA, KHK, KIAA0319, KLK7, KLKB1, KLRK1, LAMB1, LCN15, LECT2, LILRA6, LPA, LRG1, LRRC37A2, MAN2B2, MANSC4, MBL2, MELTF, MOCS2, MRI1, MST1, MTHFSD, MUC2, NAGPA, NAPRT, NMI, NPHS1, NPTX2, OLFM4, PCDH12, PCDHB15, PCSK7, PDIA5, PDZD2, PECR

Column: JAH3-13-e035008-s001.pdf-144-PENK
Genes (45): PEPD, PER3, PGLYRP2, PGLYRP4, PI16, PINLYP, PLB1, PON1, PROCR, PRR4, PRSS53, PSAPL1, PSCA, PTGR1, PTPRB, PTPRH, PYDC1, REG3G, RIDA, RNASE1, RNASE10, RNASE6, SAA4, SAT2, SBSN, SCN4B, SCPEP1, SDK2, SELL, SERPINA4, SERPINE2, SERPINF1, SERPINI1, SGSH, SIGLEC8, SLURP1, SNX15, SOD3, SPAG1, SPINK2, SPINK8, SPRR3, STAB2, STX7, SUGP1

Column: JAH3-13-e035008-s001.pdf-145-SUSD4
Genes (45): ACP5, ACP6, ACVRL1, ADA, ADAM15, ADAM22, ADAM23, ADAM8, ADAMTS13, ADAMTS8, ADGRB3, ALDH3A1, ALPP, AMN, AMY2A, AMY2B, ANG, ANGPTL1, ANGPTL3, ANGPTL4, ANGPTL7, ANPEP, AOC3, SUSD5, TCN1, TCTN3, TF, TGOLN2, THTPA, TLR1, TMEM132A, TNN, TOR1AIP1, TP53I3, TPK1, TPSD1, TREH, TSPAN8, TTF2, UROD, VIT, VNN1, VSIG10, ZFYVE19, ZP3

Column: JAH3-13-e035008-s001.pdf-146-APOH
Genes (45): ARSA, ARSB, ART3, ASAH2, B4GALT1, BLMH, BPIFB1, BST1, BTC, BTN3A2, C1QA, CA12, CA13, CA4, CA5A, CA6, CAPG, CCL13, CCL14, CCL15, CCL16, CCL17, CCL18, CCL23, CCL24, CCL25, CCL3, CCL4, CCL5, CCL8, CCN3, CCN4, CCS, CD109, CD14, CD160, CD164, CD177, CD200R1, CD207, CD209, CD244, CD274, CD276, CD300C

Column: JAH3-13-e035008-s001.pdf-147-CD300E
Genes (45): CD300LF, CD302, CD33, CD38, CD4, CD40, CD55, CD59, CD6, CD70, CDH15, CDH6, CDHR5, CEACAM1, CEACAM21, CES1, CGREF1, CHGB, CHI3L1, CHIT1, CHL1, CHRDL2, CLEC10A, CLEC5A, CLEC7A, CLMP, CLPS, CLSTN2, CLUL1, CNDP1, CNTN1, CNTN2, CNTN3, CNTN4, CNTN5, CNTNAP2, COLEC12, COMT, CPA2, CPPED1, CPVL, CPXM1, CREG1, CRELD2, CRHBP

Column: JAH3-13-e035008-s001.pdf-148-CRISP2
Genes (45): CRNN, CRTAM, CST3, CST5, CST7, CSTB, CTRB1, CTRC, CTSB, CTSC, CTSD, CTSH, CTSS, CX3CL1, CXCL1, CXCL11, CXCL5, CXCL6, DKK3, DKKL1, DLK1, DPEP1, DPEP2, DPP7, DPT, DSG3, EDAR, EFNA1, ENPP5, ENPP7, ENTPD5, ERBB2, F7, FAM3B, FAS, FCAR, FCER2, FCGR2A, FCGR2B, FCGR3B, FCN2, FCRL1, FCRL2, FCRL3, RIGI

Column: JAH3-13-e035008-s001.pdf-149-FCRL5
Genes (45): FCRL6, FCRLB, FETUB, FGF2, FGF5, FKBP1B, FLRT2, FOLR3, FRZB, FUCA1, FUT8, GALNT10, GALNT3, GAS6, GBP4, GCNT1, GDF15, GFRA1, GFRA2, GFRA3, GGH, GGT5, GLRX, GNLY, GP6, GPC5, GPR37, GSTA1, GSTA3, GZMB, HAVCR1, HBQ1, HDGF, HNMT, HPCAL1, HPGDS, HS3ST3B1, HSPB1, ICAM1, ICAM3, ICAM5, ICOSLG, IDI2, IDUA, IFNGR2

Column: JAH3-13-e035008-s001.pdf-150-IGF2R
Genes (45): IGFBP3, IGFBP7, IGFBPL1, IL10RB, IL12B, IL12RB1, IL15RA, IL16, IL17D, IL17RA, IL17RB, IL18, IL18R1, IL1R1, IL1R2, IL1RAP, IL1RN, IL2RA, IL32, IL33R, IL34, IL36R, IL4R, IL5RA, IL6R, IL7R, INHBC, ISLR2, ITGB6, KAZALD1, KIR3DL1, KLB, KLK10, KLK12, KLK13, KLK14, KLK4, KLK8, KLRD1, KYNU, LAIR1, LAIR2, LAYN, LBP, LEFTY2

Column: JAH3-13-e035008-s001.pdf-151-LGALS3
Genes (45): LGALS8, LGALS9, LHPP, LILRA2, LILRA5, LILRB1, LILRB2, LILRB5, LRIG1, LRP11, LRPAP1, LRRC25, LRRN1, LTBP3, LY6D, LY75, LY9, LYPD3, LYPD8, MATN2, MATN3, MDGA1, MEGF10, MEGF9, MEP1B, MERTK, MFGE8, MGMT, MIA, MMP1, MMP12, MMP3, MPI, MSLN, MSMB, MSR1, MYOC, NAAA, NCAM1, NCAM2, NFASC, NID2, NINJ1, NPTX1, NPTXR

Column: JAH3-13-e035008-s001.pdf-152-NRCAM
Genes (44): NRP1, NT5E, NUCB2, NUDT2, OBP2B, ODAM, OGN, OSCAR, OSMR, OXT, PAEP, PAM, PBLD, PCSK9, PDCD1LG2, PDCD6, PDGFRA, PDGFRB, PEAR1, PGLYRP1, PIK3IP1, PILRA, PILRB, PLA2G15, PLA2G2A, PLTP, PLXDC1, PLXNB2, PM20D1, PODXL, PON2, PPCDC, PRELP, PROC, PROK1, PRTG, PRTN3, PSG1, PSMD9, PTGDS, PVALB, PVR, PXN, QDPR

Column: JAH3-13-e035008-s001.pdf-153-QPCT
Genes (45): RARRES1, REG1B, RET, RGMA, RNASE3, RNASET2, ROR1, RTN4R, S100P, SCARA5, SCARF1, SCARF2, SCG3, SCGB1A1, SELPLG, SERPINA11, SERPINA12, SERPINA9, SFTPA2, SFTPD, SHMT1, SIGLEC10, SIGLEC5, SIGLEC6, SIGLEC7, SIGLEC9, SIRPA, SIRPB1, SLAMF7, SMOC2, SMPD1, SMPDL3A, SNCG, SORCS2, SPARCL1, SPINK4, SPINK5, SPINK6, SPON1, SSC5D, ST6GAL1, SUSD2, TACSTD2, TBC1D17, TCN2

Column: JAH3-13-e035008-s001.pdf-154-TDGF1
Genes (45): AAMDC, ABO, ACE, ACHE, ACP1, ADAMTSL5, ADGRD1, AFAP1, AGT, TDRKH, TEK, TFPI, TFRC, TGFBI, THBS2, THOP1, TIMP3, TIMP4, TLR3, TMPRSS5, TNC, TNFRSF10A, TNFRSF10B, TNFRSF11A, TNFRSF13C, TNFRSF6B, TNFSF12, TNFSF13, TPSAB1, TRIM5, TXNDC15, TYRO3, ULBP2, UMOD, VCAN, VEGFA, VMO1, VNN2, VSTM1, VSTM2L, VWC2, WFDC12, WFIKKN1, WFIKKN2, XCL1

Column: JAH3-13-e035008-s001.pdf-155-AHSG
Genes (45): AIF1L, ANXA2, APCS, APOBR, APOC1, APOE, ARHGEF10, ARHGEF5, ASAH1, ASGR2, ASRGL1, ATXN3, B3GNT7, BCHE, BCL2, BPIFB2, BRSK2, BTD, C1QTNF9, C1R, C7, C8B, CD101, CD226, CD300A, CD36, CD80, CDA, CEACAM16, CELSR2, CFH, CFHR2, CFHR4, CFHR5, CHCHD6, CHLSN, CILP, CLEC12A, CLEC4M, CLGN, COCH, COL28A1, COL2A1, CPA4, CPB2

Column: JAH3-13-e035008-s001.pdf-156-CR1
Genes (45): CRELD1, CRISP3, CRYGD, CRYM, CSF2RB, CST1, CTBS, CYB5R2, CYTL1, DAPK2, DBH, DHRS4L2, DRC8, ECHDC3, ECI2, ECM1, EFHD1, EGFLAM, ENPP6, EPPK1, EXTL1, F11, F12, F13B, FAM171B, FAM20A, FAM3D, FCAMR, FCN1, FGFBP2, FGFR4, FGL1, FN1, FNDC1, GASK1A, GC, GFRAL, GGACT, GHR, GIMAP7, GIPC3, GM2A, GPHA2, GPIHBP1, GRIK2

Column: JAH3-13-e035008-s001.pdf-157-GRP
Genes (45): C1orf56, C6orf58, GSN, GSTT2B, HBZ, HDDC2, HGFAC, HMCN2, HRG, HSBP1, HSD17B14, HSDL2, IFI30, IFNAR1, IGSF9, IL31RA, ITGA2, ITGBL1, ITIH4, ITPA, KHK, KIAA0319, KLK7, KLKB1, KLRK1, LAMB1, LCN15, LECT2, LILRA6, LPA, LRG1, LRRC37A2, MAN2B2, MANSC4, MBL2, MELTF, MOCS2, MRI1, MST1, MTHFSD, MUC2, NAGPA, NAPRT, NMI, NPHS1

Column: JAH3-13-e035008-s001.pdf-158-NPTX2
Genes (45): OLFM4, PCDH12, PCDHB15, PCSK7, PDIA5, PDZD2, PECR, PENK, PEPD, PER3, PGLYRP2, PGLYRP4, PI16, PINLYP, PLB1, PON1, PROCR, PRR4, PRSS53, PSAPL1, PSCA, PTGR1, PTPRB, PTPRH, PYDC1, REG3G, RIDA, RNASE1, RNASE10, RNASE6, SAA4, SAT2, SBSN, SCN4B, SCPEP1, SDK2, SELL, SERPINA4, SERPINE2, SERPINI1, SGSH, SIGLEC8, SLURP1, SNX15, SOD3

Column: JAH3-13-e035008-s001.pdf-159-SPAG1
Genes (45): ACP5, ACP6, ACVRL1, ADA, ADAM15, ADAM22, ADAM23, ADAMTS13, ADAMTS8, ADGRB3, ALDH3A1, ALPP, AMN, AMY2A, AMY2B, SPINK2, SPINK8, SPRR3, STAB2, STX7, SUGP1, SUSD4, SUSD5, TCN1, TCTN3, TF, TGOLN2, THTPA, TLR1, TMEM132A, TNN, TOR1AIP1, TP53I3, TPK1, TPSD1, TREH, TSPAN8, TTF2, UROD, VIT, VNN1, VSIG10, VSIG10L, ZFYVE19, ZP3

Column: JAH3-13-e035008-s001.pdf-160-ANG
Genes (45): ANGPTL1, ANGPTL3, ANGPTL4, ANGPTL7, ANPEP, AOC3, APOH, ARSA, ARSB, ART3, ASAH2, B4GALT1, BLMH, BPIFB1, BST1, BTC, BTN3A2, C1QA, CA12, CA13, CA4, CA5A, CA6, CAPG, CCL13, CCL14, CCL15, CCL16, CCL17, CCL18, CCL23, CCL24, CCL25, CCL3, CCL4, CCL5, CCL8, CCN3, CCN4, CCS, CD109, CD14, CD160, CD164, CD177

Column: JAH3-13-e035008-s001.pdf-161-CD200R1
Genes (45): CD207, CD209, CD244, CD274, CD276, CD300C, CD300E, CD300LF, CD302, CD33, CD38, CD4, CD40, CD48, CD55, CD59, CD6, CD70, CDH15, CDH6, CDHR5, CEACAM1, CEACAM21, CES1, CGREF1, CHGB, CHI3L1, CHIT1, CHL1, CHRDL2, CLEC10A, CLEC5A, CLEC7A, CLMP, CLPS, CLSTN2, CLUL1, CNDP1, CNTN1, CNTN2, CNTN3, CNTN4, CNTN5, CNTNAP2, COLEC12

Column: JAH3-13-e035008-s001.pdf-162-COMT
Genes (45): CPA2, CPPED1, CPVL, CPXM1, CREG1, CRELD2, CRHBP, CRISP2, CRNN, CRTAM, CST3, CST5, CST7, CSTB, CTRB1, CTRC, CTSB, CTSC, CTSD, CTSH, CTSS, CX3CL1, CXCL1, CXCL11, CXCL5, CXCL6, DKK3, DKKL1, DLK1, DPEP1, DPEP2, DPP7, DPT, DSG3, EFNA1, ENPP5, ENPP7, ENTPD5, ERBB2, F7, FAM3B, FAS, FCAR, FCER2, RIGI

Column: JAH3-13-e035008-s001.pdf-163-FCGR2A
Genes (45): FCGR2B, FCGR3B, FCN2, FCRL2, FCRL3, FCRL5, FCRL6, FCRLB, FETUB, FGF2, FGF5, FKBP1B, FLRT2, FOLR3, FRZB, FUCA1, FUT8, GALNT10, GALNT3, GAS6, GBP4, GCNT1, GDF15, GFRA1, GFRA2, GFRA3, GGH, GGT5, GLRX, GNLY, GP6, GPC5, GPR37, GSTA1, GSTA3, GZMB, HAVCR1, HBQ1, HDGF, HNMT, HPCAL1, HPGDS, HS3ST3B1, HSPB1, ICAM1

Column: JAH3-13-e035008-s001.pdf-164-ICAM3
Genes (45): ICAM5, ICOSLG, IDI2, IDUA, IFNGR2, IGF2R, IGFBP3, IGFBP7, IGFBPL1, IL10RB, IL12B, IL12RB1, IL15RA, IL16, IL17D, IL17RA, IL17RB, IL18, IL18R1, IL19, IL1R2, IL1RAP, IL1RN, IL2RA, IL32, IL33R, IL34, IL36R, IL4R, IL5RA, IL6R, IL7R, INHBC, ISLR2, ITGB6, KAZALD1, KIR3DL1, KLB, KLK10, KLK12, KLK13, KLK14, KLK4, KLK8, KLRD1

Column: JAH3-13-e035008-s001.pdf-165-KYNU
Genes (45): LAIR1, LAIR2, LAYN, LBP, LEFTY2, LGALS3, LGALS8, LGALS9, LHPP, LILRA2, LILRA5, LILRB1, LILRB2, LILRB5, LRIG1, LRP11, LRPAP1, LRRC25, LRRN1, LTBP3, LY6D, LY75, LY9, LYPD3, LYPD8, MATN2, MATN3, MDGA1, MEGF10, MEGF9, MEP1B, MERTK, MFGE8, MGMT, MIA, MMP12, MPI, MSLN, MSMB, MSR1, MYOC, NAAA, NCAM1, NCAM2, NFASC

Column: JAH3-13-e035008-s001.pdf-166-NID2
Genes (44): NPTX1, NPTXR, NRCAM, NRP1, NT5E, NUCB2, NUDT2, OBP2B, ODAM, OGN, OSCAR, OSMR, OXT, PAEP, PAM, PBLD, PCSK9, PDCD1LG2, PDCD6, PDGFRA, PDGFRB, PEAR1, PGLYRP1, PIK3IP1, PILRA, PILRB, PLA2G15, PLA2G2A, PLTP, PLXDC1, PLXNB2, PM20D1, PODXL, PON2, PPCDC, PRELP, PROC, PROK1, PRTG, PRTN3, PSG1, PSMD9, PTGDS, PVALB

Column: JAH3-13-e035008-s001.pdf-167-PVR
Genes (45): PXN, QDPR, QPCT, RARRES1, REG1B, RET, RNASE3, RNASET2, ROR1, RTN4R, S100P, SCARA5, SCARF1, SCARF2, SCG3, SCGB1A1, SELPLG, SERPINA11, SERPINA12, SERPINA9, SFTPA2, SFTPD, SHMT1, SIGLEC10, SIGLEC5, SIGLEC6, SIGLEC7, SIGLEC9, SIRPA, SIRPB1, SLAMF7, SMOC2, SMPD1, SMPDL3A, SNCG, SORCS2, SPARCL1, SPINK1, SPINK4, SPINK5, SPINK6, SPON1, SSC5D, ST6GAL1, SUSD2

Column: JAH3-13-e035008-s001.pdf-168-TACSTD2
Genes (45): AAMDC, ABO, ACE, ACHE, ACP1, ADAMTSL5, ADGRD1, CRIPTO, TBC1D17, TCN2, TEK, TFPI, TFRC, TGFBI, THBS2, THOP1, TIMP3, TIMP4, TLR3, TMPRSS5, TNC, TNFRSF10A, TNFRSF10B, TNFRSF11A, TNFRSF13C, TNFRSF6B, TNFSF12, TNFSF13, TPSAB1, TRIM5, TXNDC15, TYRO3, ULBP2, UMOD, VCAN, VEGFA, VMO1, VNN2, VSTM1, VSTM2L, VWC2, WFDC12, WFIKKN1, WFIKKN2, XCL1

Column: JAH3-13-e035008-s001.pdf-169-AFAP1
Genes (45): AGT, AHSG, AIF1L, ANXA2, APCS, APOBR, APOC1, APOE, ARHGEF10, ARHGEF5, ASAH1, ASGR2, ASRGL1, ATXN3, B3GNT7, BCHE, BCL2, BPIFB2, BRSK2, BTD, C1QTNF9, C1R, C7, C8B, CD101, CD226, CD300A, CD36, CD80, CDA, CEACAM16, CELSR2, CFH, CFHR2, CFHR4, CFHR5, CHCHD6, CHLSN, CILP, CLEC12A, CLEC4M, CLGN, COCH, COL28A1, COL2A1

Column: JAH3-13-e035008-s001.pdf-170-CPA4
Genes (45): CPB2, CR1, CRELD1, CRISP3, CRYGD, CRYM, CSF2RB, CST1, CTBS, CYB5R2, CYTL1, DAPK2, DBH, DHRS4L2, DRC8, ECHDC3, ECI2, ECM1, EFHD1, EGFLAM, ENDOU, ENPP6, EPPK1, EXTL1, F11, F12, F13B, FAM171B, FAM20A, FAM3D, FCAMR, FCN1, FGFBP2, FGFR4, FGL1, FN1, FNDC1, GASK1A, GC, GFRAL, GGACT, GHR, GIMAP7, GIPC3, GM2A

Column: JAH3-13-e035008-s001.pdf-171-GPHA2
Genes (45): C1orf56, C6orf58, GPIHBP1, GRIK2, GRP, GSN, GSTT2B, HBZ, HDDC2, HGFAC, HMCN2, HRG, HSBP1, HSD17B14, HSDL2, IFI30, IFNAR1, IGSF9, IL31RA, ITGA2, ITGBL1, ITIH4, ITPA, KHK, KIAA0319, KLK7, KLKB1, KLRK1, LAMB1, LCN15, LECT2, LILRA6, LPA, LRG1, LRRC37A2, MAN2B2, MANSC4, MBL2, MELTF, MOCS2, MRI1, MST1, MTHFSD, MUC2, NAGPA

Column: JAH3-13-e035008-s001.pdf-172-NAPRT
Genes (45): NMI, NPHS1, NPTX2, OLFM4, PCDH12, PCDHB15, PCSK7, PDIA5, PDZD2, PECR, PENK, PEPD, PER3, PGLYRP2, PGLYRP4, PI16, PINLYP, PLB1, PON1, PROCR, PRR4, PRSS53, PSAPL1, PSCA, PTGR1, PTPRB, PTPRH, PYDC1, REG3G, RIDA, RNASE1, RNASE10, RNASE4, RNASE6, SAA4, SAT2, SBSN, SCN4B, SCPEP1, SDK2, SELL, SERPINA4, SERPINE2, SERPINF1, SERPINI1

Column: JAH3-13-e035008-s001.pdf-173-SGSH
Genes (34): SIGLEC8, SLURP1, SNX15, SOD3, SPAG1, SPINK2, SPINK8, SPRR3, STAB2, STX7, SUGP1, SUSD4, SUSD5, TCN1, TCTN3, TF, TGOLN2, THTPA, TLR1, TMEM132A, TNN, TOR1AIP1, TP53I3, TPK1, TPSD1, TREH, TSPAN8, TTF2, UROD, VIT, VNN1, VSIG10, ZFYVE19, ZP3
